Paper: PMC8075806
Gene lists read by software from the paper's tables and supplementary files (Rummagene). Names were converted to human gene symbols, whatever the organism studied; row order is not kept.

Column: mmc6.xlsx-gRNA-vs-uninfected-OC43-36hpi-gname
Caption: and 70 host proteins for the HCoV-OC43 probe I and probe II experiments, respectively (**Table S5**)  Table S5. HCoV-OC43 RNA versus uninfected, related to Figure 2E
Genes (67): MRPS18A, DDX5, HNRNPH2, TECR, RPL10, SNRNP70, NONO, RBM14, FUBP3, HNRNPUL1, PRRC2A, CELF1, LUC7L2, DAZAP1, MRPL37, XRCC5, PABPC1, XRN2, MRPL45, SFPQ, MRPL15, RBM3, MRPL27, PSPC1, DDX1, RBM47, KHDRBS1, PABPC4, RRBP1, HNRNPK, PDIA6, FBL, SQSTM1, ILF3, ILF2, PTBP3, EIF4H, SF1, MRPL13, RPS13, CNBP, MATR3, THRAP3, ELAVL1, TIA1, HNRNPL, RPS12, RALY, MRPL28, CCAR2, FAM120A, HNRNPUL2, HNRNPA0, RBM15, POLDIP3, FUBP1, SRSF5, SLTM, IGF2BP3, MRPL2, HELZ2, TRIM25, SND1, HDLBP, YBX3, PUM1, MOV10

Column: mmc6.xlsx-sgRNA-vs-uninfected-OC43-36hpi-gname
Caption: and 70 host proteins for the HCoV-OC43 probe I and probe II experiments, respectively (**Table S5**)  Table S5. HCoV-OC43 RNA versus uninfected, related to Figure 2E
Genes (70): PABPC4, MRPS18A, YBX2, DDX3X, EIF3J, DHX9, ALYREF, KHDRBS1, EIF3C, DAZAP1, HNRNPK, TRA2B, DDX5, TIAL1, CIRBP, XRCC5, EIF3D, FUBP3, ZC3HAV1, SND1, EIF4B, DDX1, POP1, CSDE1, EIF4H, CELF1, SYNCRIP, RPS3A, LRRC47, RALY, NONO, RBM47, TAF15, LARP1, IGF2BP3, HELZ2, HNRNPUL2, UPF1, HNRNPH2, PABPC1, FBL, PTBP1, PSPC1, PUF60, MRPL27, SAFB, FAM120A, SFPQ, MRPL37, ZNF326, ZC3H7A, HDLBP, PTBP3, ELAVL1, ILF3, PDIA6, RPS15, LARP7, CCAR2, FUBP1, MATR3, SF1, HNRNPL, MOV10, EWSR1, EIF4G1, ATXN2L, CKAP4, RRBP1, RPS17

Column: mmc4.xlsx-OC43-gRNA-vs-noprobe-12hpi-gname
Caption: experiment at 12, 24, 36, and 48 h post-infection (hpi), respectively (FDR < 10%; **Table S3**)  Table S3. HCoV-OC43 gRNA binding, related to Figures 2C and S2D
Genes (131): HMGB1, HP1BP3, RPL18, RPA1, RPL8, DDX5, TMEM263, PYCR1, RPL35, RPL23A, SSBP1, HNRNPD, HNRNPH3, HNRNPA3, NUCLEOLIN, XPC, SYNCRIP, RBM14, PARP1, RPL29, HNRNPA0, RRBP1, H1-5, HNRNPL, SAFB, SRRM1, APEX1, TRA2A, ILF2, BAZ1B, SLTM, RSL1D1, ATP5MF, SSB, EIF5B, ILF3, HNRNPAB, HDLBP, H1-3, HNRNPF, MRPL13, NUMA1, SF1, RPL18A, RPL7A, TRIM28, SUPT16H, MKI67, TOP1, RPS14, LRPPRC, RPL6, PPIG, HNRNPUL1, RPL4, RBM39, YBX3, DDX3X, THRAP3, SRSF7, RBMX, MAP4, HNRNPH1, RPS6, RALY, RPL17, HMGA1, H1-2, SRSF10, ROBO2, ELAVL1, RPL3, KHSRP, SUB1, RPL7, DDX17, RPL5, SRSF5, U2AF2, RRP12, PABPC1, MATR3, RPL31, RPL24, HNRNPM, PCBP2, RRP1B, RPS7, XRCC6, UHRF1, RPS4X, TOP2A, RBM4, RPS9, MACROH2A1, RPS2, HNRNPDL, RPL22L1, HNRNPA2B1, HNRNPU, LMNA, HNRNPR, PTBP1, RFC1, RCC2, CSDE1, RPL13, CNBP, FUBP3, SRSF1, RPS5, SH2D3C, RPS3, SSRP1, SFPQ, ALYREF, HNRNPA1, SLIRP, HNRNPC, RPL21, SND1, DEK, PCBP1, UBTF, SERBP1, POLR2B, H4C1, MRPL2, RBM47, NPM1, HNRNPK

Column: mmc4.xlsx-OC43-gRNA-vs-noprobe-24hpi-gname
Caption: experiment at 12, 24, 36, and 48 h post-infection (hpi), respectively (FDR < 10%; **Table S3**)  Table S3. HCoV-OC43 gRNA binding, related to Figures 2C and S2D
Genes (162): RPS2, HNRNPDL, SND1, FUS, LRRC59, HNRNPA1, DHX30, HDLBP, DDX39B, PARP1, MRPL4, SFPQ, RPS7, YBX3, YBX1, U2AF2, SF1, HNRNPA2B1, SUB1, RPA1, RPL24, C8orf33, PABPN1, UPF1, RPL29, FBL, HMGB2, DKC1, ELAVL1, DDX46, HNRNPC, PABPC1, MACROH2A1, LMNA, FAM120A, RPL8, SNX13, FUBP3, NONO, POP1, HNRNPH3, PTBP1, HNRNPA3, RPS20, HNRNPA0, HNRNPM, RBM14, ATXN2L, ALYREF, RPL10, PRPF8, SSRP1, ESRP2, ZC3HAV1, RBM3, RBM39, RBM47, HNRNPK, CIRBP, PA2G4, HNRNPUL2, EIF5A, DDX17, MRPL2, HNRNPD, TARDBP, FAT2, RPS17, CCAR2, MOV10, EIF4H, RPS9, HNRNPU, TRA2B, LARP1, DDX5, HNRNPR, TIAL1, RBMX, PDIA6, SSBP1, PABPC4, CKAP4, ILF2, BAZ1B, NUCLEOLIN, RCC2, PCBP2, SRSF6, RPL4, HMGB1, HNRNPL, SLIRP, RPS4X, RPS14, RPS3, RPS5, SLTM, HSPA5, RPS11, CELF1, LRPPRC, LRRC47, DDX1, SAFB, RPL35, GIGYF2, ATP2A2, DHX9, CNBP, SYNCRIP, SRSF1, MRPL13, RPL7, TAF15, IGF2BP3, KHSRP, SON, SRSF10, EIF3J, MAP4, RPL13A, MRPL37, RTCB, PCBP1, MRPS18A, ILF3, HNRNPH1, PSPC1, XRCC6, GRSF1, TXK, CHTOP, FXR1, SERBP1, RALY, CSDE1, RPL7A, EIF3D, HSPA1B, RPL6, SSB, TOP1, NARS1, DDX3X, EIF3A, EWSR1, PTBP3, SH2D3C, RPL23A, G3BP2, RPL5, SRSF5, MATR3, FUBP1, H1-3, HNRNPUL1, PRRC2C, KHDRBS1, HNRNPAB, EIF4B, HNRNPF

Column: mmc4.xlsx-OC43-gRNA-vs-noprobe-36hpi-gname
Caption: experiment at 12, 24, 36, and 48 h post-infection (hpi), respectively (FDR < 10%; **Table S3**)  Table S3. HCoV-OC43 gRNA binding, related to Figures 2C and S2D
Genes (186): ILF2, LARP7, MRPL48, FAM120A, DDX17, SLTM, EIF4B, LRRC59, RPS19, RPL10, MRPL27, MRPS26, SSBP1, SAFB, EIF3J, HNRNPA2B1, RBM3, KHSRP, MRPL37, DAZAP1, SND1, ATXN2, SFPQ, EIF2AK2, PCBP1, RPL7, DHX30, RBM47, RPL8, HDLBP, HNRNPM, EIF3D, MRPL28, TFB1M, NOP58, FUS, HNRNPF, HNRNPAB, RPL23A, ABCF1, PSPC1, H2AC6, RPS12, FMR1, UPF1, RALY, EIF4H, MRPL16, SQSTM1, ZNF207, FUBP3, PABPC1, PPIA, SERBP1, LRPPRC, SRSF5, HNRNPA1, G3BP1, HNRNPH1, LARP4B, MSI2, MRPL43, PTBP1, ELAVL1, IGF2BP2, PDIA6, MRPL13, NUCLEOLIN, MATR3, DDX1, RBM15, MRPS18A, LRRC47, PTBP3, FBL, PRRC2A, XRN2, YBX3, PRSS57, RPL17, GADD45GIP1, API5, SRSF10, MRPL2, HNRNPH3, RPS3A, FUBP1, TSLIG3A, SYNCRIP, HNRNPU, TOP1, RPL36AL, RPS10, TIA1, APOBEC3B, G3BP2, HNRNPC, POLDIP3, MRPL4, U2AF2, KHDRBS1, ILF3, RBM39, RTCB, UBAP2, MRPL45, HNRNPDL, MRPL1, PABPN1, MRPL15, ALYREF, SNRNP70, CIRBP, RBM4, PGK1, RPS8, SRSF1, HELZ2, CCAR2, TARDBP, PURA, TAF15, APOBEC3F, PABPC4, EIF3A, RPS13, HNRNPK, LARP1, SLIRP, CELF1, DDX5, RRBP1, CHTOP, MRPL10, RPS4X, NONO, CSDE1, XRCC5, DHX9, SH2D3C, PUM2, YBX1, HMGB1, TIAL1, HNRNPD, PCBP2, NOP56, ATP13A1, ESRP2, RPL24, SNRPD3, THRAP3, PUM1, RBM14, TRA2B, RPS2, LUC7L2, HNRNPH2, RPS11, UBAP2L, RPS24, IGF2BP3, PPP1CB, TECR, HNRNPA3, DDX3X, PUF60, EDF1, HNRNPL, SF1, GTPBP4, MRPL40, HNRNPUL1, PTCD3, RPL34, HNRNPUL2, CNBP, HNRNPA0, TRIM25, MOV10, MRPL14, ZC3HAV1, CKAP4, HNRNPR, RBMX, RPS15

Column: mmc4.xlsx-OC43-gRNA-vs-noprobe-48hpi-gname
Caption: experiment at 12, 24, 36, and 48 h post-infection (hpi), respectively (FDR < 10%; **Table S3**)  Table S3. HCoV-OC43 gRNA binding, related to Figures 2C and S2D
Genes (154): ZNF326, HNRNPM, MRPL45, LARP7, LRRC59, MRPL48, SRSF6, PUF60, RPL8, TARDBP, CSDE1, DAZAP1, EIF3A, MRPL28, SRSF1, SYNCRIP, HNRNPH2, RBM47, ATXN2L, MRPL4, RRBP1, SRSF3, MRPL16, RALY, HNRNPL, EIF3D, RBM4, ABCF1, DKC1, HNRNPUL2, RPL10, PURB, EIF2AK2, ILF2, SAFB, TAF15, HNRNPA0, MRPL27, ZC3HAV1, LRPPRC, DDX5, EIF4H, HNRNPU, EIF4B, SLTM, MOV10, XRCC6, HNRNPC, IGF2BP3, FUBP1, PSPC1, TIAL1, FUBP3, LSG1, THRAP3, MATR3, FAM120A, ELAVL1, POLDIP3, MRPL2, SAFB2, MRPL15, HDLBP, UBAP2L, HNRNPA3, HNRNPH1, NONO, U2AF2, PUM1, HNRNPA2B1, SF3B2, KHSRP, RPS3A, FXR2, MRPL14, PPIA, MRPL43, RPS12, SERBP1, PABPC4, HNRNPAB, DDX1, MRPS23, NUCLEOLIN, FUS, XRCC5, TXN, KHDRBS1, RAVER1, USP10, RBM15, RPS11, HNRNPF, EIF3J, CNBP, RPL34, FBL, EWSR1, RPS19, MRPL13, SLIRP, CCAR2, SSBP1, ILF3, PRRC2A, HNRNPUL1, XRN2, RPL7, ADAR, SNW1, TOP1, HNRNPA1, MSN, SFPQ, RPS13, MRPL3, PURA, KRT10, RTCB, HNRNPH3, DDX39B, ALYREF, SH2D3C, SND1, CIRBP, SF1, HELZ2, HNRNPD, RBM14, CELF1, IGF2BP2, PABPC1, TRA2B, RBMX, RBM3, PTBP3, RPS15, APOBEC3F, UPF1, DHX9, SRSF10, MRPL37, HNRNPK, MRPS18A, NOP56, ESRP2, POP1, LARP1, HNRNPDL, RPL30, CHTOP, MRPS5, HNRNPR, PTBP1

Column: mmc5.xlsx-OC43-sgRNA-vs-noprobe-12hpi-gname
Caption: and 185 proteins were overrepresented at each respective infection time point (FDR < 10%; **Table S4**)  Table S4. HCoV-OC43 sgRNA binding, related to Figures 2C and S2D
Genes (115): RBM39, HNRNPU, LRPPRC, TARDBP, RPL22, ILF3, HNRNPA3, U2AF2, PSPC1, RPL27A, RBM14, RPS14, SFPQ, MBNL1, NUCLEOLIN, HNRNPA1, SSBP1, SLC25A5, ZC3HAV1, HMGB1, RPL23, MTPAP, RPS8, HNRNPK, HNRNPDL, KHSRP, RPL22L1, LMNA, ELAVL1, H1-5, HNRNPL, HNRNPF, ATXN2L, NONO, TAF15, RPA1, RPL5, SUB1, G3BP2, RPL24, HNRNPUL1, RPS3, SRSF3, SYNCRIP, YBX3, SRSF1, RPL18A, H1-2, HNRNPUL2, SUPT16H, SLIRP, FUBP1, MPG, RPS9, LARP1, PCBP1, H1-3, RALY, HNRNPC, RPS18, RPSA, SLC2A1, RPL4, TUBB, FUBP3, RPS20, RPL13, ALYREF, FAM120A, TRA2B, H4C1, NUMA1, HNRNPAB, FUS, PABPC1, PARP1, SRSF7, HDLBP, SND1, RPL6, MATR3, RNPS1, TOP1, RPL17, RPL8, EIF3D, RBMX, TRMT10C, RPS5, PTBP1, HNRNPH3, MAP4, POLG, G3BP1, HNRNPA0, HNRNPR, RPL10, HNRNPM, HNRNPH1, ILF2, RSL1D1, NPM1, EIF3A, MRPL13, RPL31, MACROH2A1, TMPO, RPS2, PRP4K, RBM47, CNBP, DDX5, HNRNPA2B1, RPL7, RPL23A

Column: mmc5.xlsx-OC43-sgRNA-vs-noprobe-24hpi-gname
Caption: and 185 proteins were overrepresented at each respective infection time point (FDR < 10%; **Table S4**)  Table S4. HCoV-OC43 sgRNA binding, related to Figures 2C and S2D
Genes (185): DAZAP1, MRPS18A, RPL34, EIF4A1, RPL10, RCC2, LUC7L2, DSP, MRPL13, SUB1, IGF2BP2, RPS23, HNRNPL, LARP1, FUBP1, RBFOX2, PABPN1, RPS2, RPL24, DDX17, G3BP1, FBL, RBM47, KRT1, SAFB, RPS3, SRSF10, EIF4G1, PKP1, KRT14, DDX21, KPRP, ZFR, RPL5, FUS, HNRNPH3, LMNA, RPL35, HSPA5, MOV10, RPL9, HNRNPA3, PABPC4, CELF1, KHDRBS1, EIF4B, HNRNPD, FUBP3, TRIM25, KRT9, RPL18A, HNRNPA1, EIF3J, RPS5, SRSF5, DDX3X, RPS15, CIRBP, SND1, HNRNPH1, RPS16, PARP1, PCBP2, BAZ1B, RPL14, HNRNPAB, RPL13A, ILF2, HNRNPF, SYNCRIP, FAM120A, LRRC47, RPS14, EEF2, LARP4B, ATP1A1, HNRNPA2B1, KHSRP, EIF4H, HNRNPUL1, ZNF326, SH2D3C, RBM15, SRSF1, ATXN2L, MTDH, RPL6, ILF3, CKAP4, HNRNPDL, XRCC6, PDIA6, MRPL2, TOP1, SSRP1, HDLBP, RPA1, MATR3, PTBP3, IGF2BP3, TIAL1, SRSF6, EWSR1, NUCLEOLIN, SFPQ, HMGB1, PRRC2A, PABPC1, NONO, RPL8, HNRNPH2, ELAVL1, EIF3C, HNRNPUL2, RBM14, EIF3D, GTPBP4, G3BP2, DDX5, DHX9, ZC3H7B, ZC3HAV1, KRT6A, CCAR2, USP10, RPS9, MTPAP, RPL29, HNRNPM, EIF3A, DHX30, EDF1, RPS20, RPS7, YBX3, TAF15, MRPL37, RPSA, CSDE1, MRPL4, SERBP1, RPL10A, RBM39, YBX1, MYH9, MAP4, ZC3H7A, DSG1, RBMX, PCBP1, RALY, MRPL45, ALYREF, RPL7, LRPPRC, RPS10, SLIRP, GRSF1, PSPC1, RBM4, TARDBP, RTCB, KRT16, HNRNPC, RPL4, RBM3, ESRP2, SSBP1, SF1, HNRNPK, DDX1, CNBP, JUP, RPS11, RRBP1, HNRNPU, PTBP1, NPM1, HNRNPR, UPF1, RYR2, RPS4X, RPL17, PRPF8, HNRNPA0

Column: mmc5.xlsx-OC43-sgRNA-vs-noprobe-36hpi-gname
Caption: and 185 proteins were overrepresented at each respective infection time point (FDR < 10%; **Table S4**)  Table S4. HCoV-OC43 sgRNA binding, related to Figures 2C and S2D
Genes (190): KHDRBS1, RBMS2, PCBP1, HNRNPC, ALYREF, RPS3, SH2D3C, HNRNPH2, RPS15, RPL29, DDX3X, SERBP1, DAZAP1, APOBEC3F, SRSF3, DHX9, TAF15, THRAP3, EEF1G, RPS11, RPL23A, PSPC1, MRPL21, ATP13A1, PTBP1, MRPL13, LARP1, HDLBP, PABPC4, FBL, SRP72, HNRNPDL, TIA1, DDX1, CELF1, HNRNPK, AKAP8, SHFL, PTBP3, ESRP2, SSBP1, EWSR1, RTCB, HNRNPAB, UBAP2L, XRCC6, EIF3J, FAM120A, SF1, FXR2, HELZ2, ZC3H7A, HNRNPA1, CHTOP, RPS19, U2AF2, MTDH, RBM47, XRCC5, YBX3, NOP56, G3BP2, KHSRP, IGF2BP3, SAFB2, FUBP3, USP10, TXN, EIF2AK2, FUBP1, RPS24, DDX17, HNRNPH3, SRSF5, RPL34, RPS2, ZNF326, POP1, ATXN2, CSDE1, TUBB, SNX13, RPS17, LRRC59, SLIRP, ILF2, LRPPRC, EIF4G1, RACK1, LARP4B, RRBP1, MOV10, GNL3, DDX5, LRRC47, SRSF7, HNRNPUL2, SFPQ, TRIM28, MRPL27, SYNCRIP, RPS10, SRSF10, MRPL15, RBM3, DDX54, RBM4, PRRC2C, RALY, MAP4, SF3B1, ATXN2L, SAFB, PRRC2A, HNRNPR, CIRBP, MRPS18A, PPP1CA, GTPBP4, CKAP4, HNRNPF, YBX1, MRPL22, RPL8, ELAVL1, HNRNPH1, YBX2, PUM1, NONO, SLTM, MRPL37, HNRNPU, RBM14, PURA, CCAR2, RBFOX2, EIF3D, TFB1M, TRA2B, RBMX, MATR3, MRPL28, HNRNPA0, RYR2, PUF60, NOP58, TIAL1, UPF1, HNRNPA2B1, TSLIG3A, PATL1, EIF2A, G3BP1, EIF3C, NUCLEOLIN, ZC3HAV1, PPIA, HNRNPL, TOP1, RPL10, RPS3A, CNBP, PDIA6, HNRNPA3, EIF4B, SRSF1, NHP2, ILF3, LARP4, HNRNPM, PABPC1, RPS14, EIF3A, TARDBP, ESYT1, HNRNPD, HSPA1B, UBAP2, C8orf33, TCP1, EIF4H, LARP7, MRPL4, FXR1, MRPL2, FUS, RPS26, SND1, RPL24, RPS8

Column: mmc5.xlsx-OC43-sgRNA-vs-noprobe-48hpi-gname
Caption: and 185 proteins were overrepresented at each respective infection time point (FDR < 10%; **Table S4**)  Table S4. HCoV-OC43 sgRNA binding, related to Figures 2C and S2D
Genes (181): MRPS23, MYH9, SAFB, ALYREF, GTPBP4, PSPC1, RPS3A, PURB, HNRNPUL1, MRPL28, PUF60, G3BP1, POP1, MATR3, HNRNPU, EIF2A, PABPN1, ZC3H7B, RPL8, MRPL4, MRPL2, CNBP, SH2D3C, SNRNP70, G3BP2, BOLA2, PLEC, FMR1, SYNCRIP, PUM1, MRPL13, TRA2B, ZC3H7A, ZC3HAV1, SFPQ, HNRNPH2, FUBP1, SSBP1, EIF3J, LRRC59, KHSRP, RPL10, HELZ2, HNRNPR, CCAR2, DHX9, DHX15, NFXL1, HNRNPUL2, HNRNPM, ATXN2L, PRRC2A, HNRNPD, SND1, ATXN2, SAFB2, PRRC2C, RPS15, ILF3, RPL30, HNRNPA1, VIL1, ADAR, RBMX, DDX39B, SRSF5, NOP56, XRN2, HNRNPL, TRIM28, FXR2, SF3B2, CHTOP, SLIRP, HNRNPC, EIF4H, SRSF7, NUCLEOLIN, ZNF326, IGF2BP3, HNRNPAB, PARP12, PABPC1, DDX5, RBM15, MRPS18A, MTDH, EWSR1, MRPL48, PTBP1, DDX1, HNRNPA3, RPS13, EEF1A2, ELAVL1, XRCC6, YBX2, HNRNPH1, ILF2, FXR1, MOV10, RBM3, RBM14, CSDE1, USP10, MRPL37, HNRNPA2B1, PTBP3, MRPS26, LRPPRC, SLTM, PTCD3, DKC1, SRSF1, XRCC5, RTCB, YBX1, RAVER1, ZFR, RPS19, RPS10, NHP2, SRSF3, U2AF2, EIF3A, TAF15, CELF1, APOBEC3F, HNRNPDL, LGALS3, EIF2AK2, HNRNPA0, RPS12, EIF4B, CIRBP, HNRNPK, RPL34, PPIA, KRT10, PRPF8, FUBP3, FAM120A, RACK1, HDLBP, IGF2BP2, RRBP1, UPF1, HNRNPH3, KHDRBS1, HNRNPLL, EIF4G1, EIF3C, ZNF622, GANAB, THRAP3, SRSF10, SERBP1, EIF3D, TRIM25, PABPC4, SHFL, LARP1, FUS, RBM47, LARP4B, ESRP2, HNRNPF, SF1, PATL1, TSLIG3A, MRPL27, RALY, NONO, PURA, MRPL43, TIAL1, ABCF1, LARP7, DDX3X, DAZAP1, TARDBP

Column: mmc3.xlsx-SARS2-gRNA-over-noprobe-gname
Caption: the probe I and probe II sample, respectively (false discovery rate [FDR] < 10%; **Table S2**)  Table S2. SARS-CoV-2 RNA binding, related to Figures 1C and S1C
Genes (139): G3BP2, CKAP4, SAFB2, HNRNPM, PABPC4, ELAVL1, EWSR1, SAFB, HNRNPH1, RPL18A, FUBP3, SRSF9, VIM, DDX3Y, RPS23, GRSF1, FAM120A, EIF4B, PCBP1, HNRNPU, MRPL11, G3BP1, MRPS18A, HNRNPA2B1, SERBP1, RPS11, SFPQ, HNRNPC, MOV10, EEF2, FXR1, FAU, MRPL4, RBM47, RPL30, RPL22, HDLBP, SSBP1, RPL26, IGF2BP2, HSPB1, NPM1, HNRNPA1, KHDRBS1, TRA2B, SRSF7, EZR, U2AF2, IGF2BP3, POLDIP3, EIF4H, MRPL2, RPS14, RTCB, PABPC1, DDX3X, PUF60, HNRNPL, ALYREF, MBNL1, ZC3HAV1, LRRC47, FUS, PURA, QKI, NUCLEOLIN, DAZAP1, MRPL27, SHFL, SF1, YBX3, SRSF6, HNRNPDL, RALY, RBM3, PABPN1, RSL1D1, MRPS5, CSDE1, MRPL13, PUM1, DDX5, MRPS7, HNRNPH3, RBMS1, YBX1, HNRNPR, RPUSD3, HNRNPA3, MRPL28, DDX17, RPS8, PPP1CB, MRPL37, THRAP3, HNRNPUL1, RPS3A, CIRBP, HNRNPD, FBL, PTBP1, PTBP3, SRSF3, XRCC6, RPS2, SRSF5, ATXN2L, H2BC3, TAF15, EDF1, MRPL15, CELF1, KHSRP, MYEF2, RPSA, SYNCRIP, SND1, ILF3, MRPL43, FUBP1, RPS5, RPL24, RPL22L1, MRPL44, DHX30, SRSF2, MBNL2, SLIRP, GADD45GIP1, HNRNPA0, RPS6, PARP12, TRA2A, TIAL1, PSPC1, MARS2, RPL8, DHX9, RPS3

Column: mmc3.xlsx-SARS2-gRNA-over-noprobe-vervet_gname
Caption: the probe I and probe II sample, respectively (false discovery rate [FDR] < 10%; **Table S2**)  Table S2. SARS-CoV-2 RNA binding, related to Figures 1C and S1C
Genes (146): CSDE1, RPS11, RPL24, PCBP1, MRPL28, RBM47, FAU, HSPB1, MRPS7, ALYREF, ATXN2L, NUCLEOLIN, EDF1, IGF2BP2, EZR, RPS8, PARP12, KHDRBS1, RPL8, MRPL44, SYNCRIP, RPSA, RPL26, SF1, MRPL4, EIF4B, PURA, RPL22, G3BP1, MRPS18A, HNRNPM, SRSF3, SHFL, EIF3D, PA2G4, TRA2B, MRPL27, RPUSD3, ZC3HAV1, MRPL2, HNRNPA0, HNRNPA3, SRSF2, TRA2A, DAZAP1, DDX3Y, SAFB, RPS20, DHX9, SLIRP, MRPL11, MBNL1, YBX3, TIAL1, POLDIP3, HNRNPA1, SERBP1, FUS, RPL30, DDX3X, SRSF6, PUF60, ELAVL1, YBX1, GRSF1, SND1, PABPC1, MRPL43, RBM3, PUM1, SSBP1, SRSF5, RPS5, FUBP3, RPL5, LRRC47, FXR1, MYEF2, MRPL37, SAFB2, THRAP3, EWSR1, MRPL13, FAM120A, SFPQ, SRSF7, DDX5, HNRNPH1, RPS3A, SRSF9, KHSRP, HNRNPDL, MRPL15, U2AF2, RPS2, EIF4H, CELF1, PTBP3, HNRNPC, MBNL2, HNRNPL, IGF2BP3, RPS23, DHX30, FUBP1, RPL22L1, MARS2, CKAP4, SRSF1, EEF2, XRCC6, RPS4X, RALY, CNBP, RTCB, CIRBP, DDX17, RPS14, RSL1D1, PSPC1, MOV10, PABPN1, RPS6, HNRNPR, G3BP2, RPL18A, RPL27A, MRPS5, H2BC3, PABPC4, VIM, TAF15, QKI, ILF3, HNRNPU, HNRNPD, PPP1CB, NPM1, RBMS1, HNRNPH3, HNRNPUL1, PTBP1, FBL, GADD45GIP1, HDLBP, RPS3

Column: mmc3.xlsx-SARS2-gRNA-over-noprobe-human_gname
Caption: the probe I and probe II sample, respectively (false discovery rate [FDR] < 10%; **Table S2**)  Table S2. SARS-CoV-2 RNA binding, related to Figures 1C and S1C
Genes (187): SF1, MRPS18A, PARP12, RPL23A, YBX3, MRPL13, CKAP4, RPL7, MRPL4, RPL8, RPL5, G3BP2, PPP1CB, RPL21, FAU, RPS23, HNRNPDL, PSPC1, ALYREF, H2BC3, CELF1, MRPL27, NUCLEOLIN, MRPS5, RPS8, RPL31, RPL26, SRSF1, PTBP1, IGF2BP3, FUBP1, MYEF2, PURA, LRRC47, TRA2B, NONO, RPS20, RPS27, MRPL20, RPS17, RPS5, MRPL15, PUM1, PTBP3, MRPS7, U2AF2, HNRNPA1L2, EIF3D, CSDE1, MARS2, RPL24, ELAVL1, MRPL28, RPS11, HNRNPR, FUS, VIM, EIF4B, SLIRP, PGK2, EEF2, RALY, DDX5, RPS9, RPL22L1, MRPL23, XRCC6, DDX3Y, TARDBP, RPUSD3, CIRBP, KHDRBS1, RPL23, RPL18A, RPS14, RBM47, ILF2, RPL11, HNRNPH3, RPL13, SFPQ, FBL, PCBP2, DAZAP1, HNRNPA3, HNRNPC, POLDIP3, MOV10, SHFL, MBNL2, IGF2BP2, SRSF3, QKI, TRA2A, RPL3, SRSF5, PUF60, HNRNPA1, RPL30, ZC3HAV1, RPL6, HNRNPAB, RPL7A, HSPB1, RPS2, RPS4X, ATXN2L, PCBP1, TIAL1, LRPPRC, RPL14, RPL4, HNRNPU, HNRNPA2B1, EWSR1, FAM120A, HNRNPH1, SRSF2, YBX1, HNRNPK, G3BP1, SND1, MAP4, HNRNPUL2, RPSA, THRAP3, TAF15, EIF4H, HNRNPA0, SRSF6, RPL29, TSLIG3A, SSBP1, GADD45GIP1, SYNCRIP, RPS3A, FXR1, MRPL44, EZR, RPS26, SAFB2, HNRNPD, HNRNPM, MRPL2, ILF3, PABPC1, GRSF1, RBM3, RBMS1, RPS24, SRSF7, PA2G4, MATR3, RPL17, FUBP3, HNRNPUL1, SAFB, RPL27A, SRSF9, DDX17, RPS7, HNRNPL, HDLBP, NPM1, EDF1, RBM14, PABPN1, RPL28, RPS3, KHSRP, RTCB, RPL22, DHX30, MRPL11, DHX9, MRPL43, RPS6, MBNL1, MRPL37, RPL35, PABPC4, RBMXL2, SERBP1, RSL1D1, GAPDH, CNBP, DDX3X

Column: mmc3.xlsx-SARS-sgRNA-over-noprobe-gname
Caption: the probe I and probe II sample, respectively (false discovery rate [FDR] < 10%; **Table S2**)  Table S2. SARS-CoV-2 RNA binding, related to Figures 1C and S1C
Genes (162): RPS2, EIF4G3, YBX3, PPIA, PTBP1, RBPMS, RALY, MYEF2, ATXN2L, HNRNPA3, MBNL2, PABPC1, UBAP2, EIF4B, DDX3X, ACLY, GEMIN5, THRAP3, MYH9, UPF1, SF1, IGF2BP3, RTCB, RPL22L1, FXR2, RPL30, HNRNPH1, TRA2B, SND1, HNRNPU, ILF3, SYNCRIP, HNRNPDL, DHX30, RPS11, RPSA, FUBP1, PABPC4, RPS23, PPP1CB, TIA1, RBMS1, PURB, RBM3, NUCLEOLIN, RPS13, ELAVL1, RPS15, RPL18A, CSDE1, ATXN2, H2BC3, EIF4A1, HNRNPM, LARP1, XRCC6, RBM47, PUM1, SPATS2, DDX5, PTBP3, RPL24, ENO1, MRPL43, EIF4G1, VIM, YBX1, CAPRIN1, FUBP3, MBNL1, TIAL1, SAFB, PUM2, DDX17, TAF15, FAU, ALYREF, RPS14, MRPS18A, RPS6, FNDC3B, LARP4B, TRA2A, U2AF2, SRSF3, MRPL11, HNRNPA0, PARP12, SQSTM1, ZC3HAV1, RPS5, PFN1, RPL32, FXR1, HNRNPH3, DAZAP1, RPS3A, SAFB2, HNRNPA1, CRIP2, EDF1, LARP4, CHTOP, HNRNPC, BICC1, MRPS7, FAM120A, DHX9, EWSR1, FUS, H3C1, TRIM25, UBAP2L, SLIRP, MRPL27, HNRNPL, SSBP1, EZR, RPS8, TUBB4B, KHSRP, SRSF2, RPL22, PCBP1, LRRC47, HNRNPD, MSI1, QKI, NPM1, RPL8, CIRBP, PABPN1, SHFL, HELZ2, NUFIP2, G3BP1, IGF2BP2, RPS3, HNRNPA2B1, G3BP2, CELF1, RBMS2, ZC3H7A, HDLBP, MRPL2, DDX3Y, RPL19, PURA, PSPC1, FMR1, SERBP1, SRSF7, HNRNPR, SRSF6, EIF4H, EEF2, SFPQ, RPL26, MRPL13, KHDRBS1, MOV10, FAM120C

Column: mmc3.xlsx-SARS-sgRNA-over-noprobe-vervet_gname
Caption: the probe I and probe II sample, respectively (false discovery rate [FDR] < 10%; **Table S2**)  Table S2. SARS-CoV-2 RNA binding, related to Figures 1C and S1C
Genes (171): RBPMS, PTBP1, ATXN2, HNRNPA3, EIF3A, MOV10, PURA, RPL26, SLIRP, PUM2, U2AF2, MRPL13, PA2G4, NUCLEOLIN, DDX17, RTCB, RBM3, SRSF2, RPL32, FAU, MRPL27, RPS20, SFPQ, UPF1, ELAVL1, GEMIN5, RPS6, RPS15, MYEF2, RPS2, PPIA, EEF2, G3BP2, RPL22L1, DDX5, MRPL11, ALYREF, TRIM25, DDX3X, BICC1, CSDE1, LSM14A, ATXN2L, CHTOP, HDLBP, IGF2BP3, FUBP3, FUS, FMR1, DDX3Y, UBAP2L, QKI, EIF4H, SHFL, PABPC4, RPSA, PSPC1, H2BC3, ACLY, G3BP1, RPS3, LARP4B, SPATS2, YBX1, EIF4G3, PUM1, SERBP1, CNBP, LARP4, EIF3D, RPL8, XRCC6, SF1, CRIP2, EIF4A1, RPS14, FAM120A, YBX3, RPL18A, MBNL1, RPL27A, RPS11, CIRBP, RPS23, FAM120C, NUFIP2, RALY, HNRNPDL, SSBP1, EIF4G1, KHSRP, RPL24, UBAP2, VIM, IGF2BP2, RPL22, MRPL43, FXR1, SAFB2, TRA2A, SYNCRIP, LRRC47, FNDC3B, HNRNPM, PABPN1, MSI1, RPS3A, HNRNPA0, ILF3, PABPC1, RPL30, HNRNPH1, SRSF6, SRSF1, TIA1, DHX30, MYH9, LARP1, EWSR1, SRSF3, RPL5, TIAL1, ZC3H7A, PFN1, CAPRIN1, HNRNPD, SQSTM1, CELF1, DHX9, H3C1, EIF4B, SAFB, EDF1, KHDRBS1, PCBP1, HNRNPA1, TRA2B, HNRNPR, ENO1, DAZAP1, MRPL2, PTBP3, MBNL2, MRPS7, PPP1CB, RBMS1, RBMS2, TUBB4B, SRSF7, HELZ2, HNRNPC, NPM1, PARP12, RPS8, SND1, MRPS18A, RBM47, FXR2, HNRNPL, FUBP1, THRAP3, TAF15, HNRNPU, PURB, EZR, HNRNPH3, RPS13, ZC3HAV1, RPS5, RPS4X, RPL19

Column: mmc3.xlsx-SARS-sgRNA-over-noprobe-human_gname
Caption: the probe I and probe II sample, respectively (false discovery rate [FDR] < 10%; **Table S2**)  Table S2. SARS-CoV-2 RNA binding, related to Figures 1C and S1C
Genes (209): EIF4G3, ZC3H7A, PCBP1, RPS9, HDLBP, EEF2, RPS15, RPL23, RPL29, RPS17, RPL22, HNRNPU, RBM47, RPL3, DHX30, DDX3X, PABPN1, CSDE1, RPL7A, RPS24, MAP4, HNRNPH3, LSM14A, CELF1, SERBP1, CNBP, RPL13, FAM120C, NONO, G3BP1, PSPC1, RPL7, LARP4, YBX3, EIF3A, ALYREF, DDX5, UPF1, MATR3, MSI1, RPS5, ZC3HAV1, MRPS18A, HNRNPK, NPM1, HNRNPD, RBM3, TRA2A, FAM120A, RALY, RPS8, RPS20, HNRNPL, FUS, PTBP3, TRA2B, RPL19, VIM, RPL22L1, FXR1, EIF4H, PFN1, FUBP1, RPL5, U2AF2, EIF3D, LARP1, SAFB2, PURB, PTBP1, MRPL2, SYNCRIP, RPL18A, SRSF2, RPS6, HNRNPM, RPL24, PGK2, RPS26, G3BP2, ENO1, ATXN2L, ACLY, CRIP2, HNRNPUL2, RPSA, EIF4A1, RPS4X, RPS7, PARP12, RPL21, FAU, FMR1, PABPC4, RPS13, SPATS2, TAF15, LRRC47, RPS23, HNRNPA3, PCBP2, EDF1, MRPL43, DDX3Y, KHSRP, UBAP2, ILF2, HNRNPAB, RPS27, FUBP3, MRPL11, TIAL1, PUM1, EZR, HNRNPA1, MRPL27, SHFL, EWSR1, PURA, HNRNPDL, EIF3C, TIA1, GEMIN5, SND1, SRSF1, H3C1, PUM2, RPS14, MBNL1, NUCLEOLIN, HNRNPH1, SRSF6, PPP1CB, IGF2BP2, YBX1, UBAP2L, RPS3A, NUFIP2, GAPDH, ATXN2, BICC1, FNDC3B, H2BC3, TRIM25, LRPPRC, MRPL13, DAZAP1, MYEF2, RBMS2, SFPQ, EIF4B, HNRNPC, TUBB4B, RPL32, MRPS7, KHDRBS1, SF1, EIF4G1, HNRNPR, DDX17, ELAVL1, SSBP1, THRAP3, SQSTM1, FXR2, HNRNPA2B1, IGF2BP3, RPS11, RPL8, RPL28, RPL17, MYH9, SLIRP, DHX9, RPL27A, SAFB, MBNL2, CHTOP, ILF3, PA2G4, SRSF3, EIF3G, HNRNPA1L2, RPL14, RPL30, RTCB, CIRBP, RPS2, RBPMS, TARDBP, RPL6, RPL4, RPL31, HNRNPA0, XRCC6, TSLIG3A, RPL35, LARP4B, RPS3, RPL26, QKI, CAPRIN1, RBM14, HELZ2, PPIA, PABPC1, MOV10, SRSF7, RBMS1
